Gene lists read by software from the paper's tables and supplementary files (Rummagene). Names were converted to human gene symbols, whatever the organism studied; row order is not kept.

Genes (6): CCL2 ICAM1 IL6 MMP2 MMP9 TIMP1
Column: 12933_2018_Article_749.nxml--Target_gene
Caption: the iScript cDNA synthesis kit (Bio-Rad). Real-time PCR analysis was performed as described previously [**1**]  qPCR primer sequences used in this studyMMP-2MMP-9TIMP-1TIMP-2MCP-1IL-6ICAM-1VCAM-118S rRNA

Paper: PMC6063004
